Gene lists read by software from the paper's tables and supplementary files (Rummagene). Names were converted to human gene symbols, whatever the organism studied; row order is not kept.

Genes (9): CSF1R, PTPRC, ITGB1, SPARC, CD68, TNFSF11, CD34, MCAM, THY1
Column: DataSheet_1.docx-0-Antibody
Caption: with the appropriate cell identification antibody mix described below using the antibodies listed in **Supplementary Table 1**  Click here for additional data file

Paper: PMC9063312
